Paper: PMC5760589
Source: Rummagene, which extracts columns of genes from supplementary tables. Genes are given as human symbols even where the study used another organism, and not in the table's order.

Column: 10620_2017_4857_MOESM2_ESM.xlsx-Blad1-Supplementary_table_2_Microscopic_colitis-phenotypes_were_investigated_by_using_case-control_approach_in_genetic_association_studies; 10620_2017_4857_MOESM1_ESM.xlsx-Blad1-Supplementary_table_1_Single_nucleotide_polymorphism_markers_included_in_the_study
Caption: Supplementary Table 2: Microscopic colitis phenotypes were investigated by using case–control approach in genetic association studies. (XLSX 26 kb)
Genes (7): TJP1 F11R MAGI2 MAGI1 PARD3 PTEN MAGI3
